Paper: PMC8766893
Source: Rummagene, which extracts columns of genes from supplementary tables. Genes are given as human symbols even where the study used another organism, and not in the table's order.

Column: NAN-48-0-s001.xlsx-ADRA_Protein_Set-Unnamed_2
Caption: description of the neuropathological studies included in this systematic review is provided in Table **S1**  Table S1. Studies and markers included in the systematic review. Detailed information collected from studies included in the systematic review. Studies are grouped by the functional categories of their respective markers. Colour code corresponds to Figures 3 and S1  Click here for additional data file
Genes (193): A2M ADORA2A AEBP1 AGER AKR7A2 ALDH1L1 AMY2A ANK1 APC APOA1 APOC1 APOD APOE APP AQP1 AQP4 BACE1 BCL2 BECN1 C3 CALB1 CALB2 CAPN10 CASP1 CASP3 CAV3 CCL2 CCL4 CCNC CD44 CD68 CDK1 CDK7 CDK8 CDKN2A CEBPD CETP CHAT CHI3L1 CHRM1 CHRNA7 CLDN11 CLDN2 CLDN5 CLTA CLTB CLU CPE CR1 CRYAB CSNK2A1 CTSB CTSD CTSH CTSL CXCL10 CXCL12 CYP46A1 DCX DRD3 DRD5 E2F1 EDN1 EEF1A2 EGR1 EPHX1 ESR1 ESR2 ETS2 FAS FASLG FGA FGF1 FGF2 FGFR1 FKBP1A FLNA FOXO3 FYN GAD1 GAP43 GFAP GLB1 GLUL GMFB GRM5 GSK3B H2AX HAMP HEXA HGF HGFAC HMOX1 HOOK2 HPGDS HSPB1 HSPB2 HSPB6 HSPB8 HSPG2 HTR2A ICAM1 IDE IDO1 IGF1 IGF1R IGF2R IGFBP3 IL18 IL1B IL33 IL33R IL6 ITIH1 KCNIP3 KCNJ11 KCNN4 KIF21B LDLR LOX LRP1 MAOB MAPK1 MAPK14 MAPK3 MAPK8 MAPT MFGE8 MME MMP1 MMP3 MPO MT1A MT2A MT3 MYC MYCN NES NFATC2 NFATC4 NFE2L2 NOS1 NOS2 NOS3 NRG1 PADI2 PARK7 PEA15 PLA2G4A PLAU PPP1CA PPP2CA PPP3CA PRDX6 PREP PRKDC PRKN PSEN1 PSEN2 PTEN PTGES PTGS2 RB1 RBL2 RELA S100A6 S100B S1PR1 S1PR3 SCARB1 SCG3 SERPINA3 SERPINE1 SHC1 SLC1A2 SLC1A3 SLC40A1 SLC6A11 SOD1 SOD2 SRR SYVN1 TGFB2 TGFB3 TGFBR2 TGM1 TGM2 TNF TP53 TSPO TXN VIM YY1

Column: NAN-48-0-s001.xlsx-Aβ_Metabolism-Unnamed_6
Genes (9): APP BACE1 CAV3 IDE MME PSEN1 PSEN2 SHC1 YY1

Column: NAN-48-0-s001.xlsx-Calcium_Homeostasis-Unnamed_6
Genes (5): CALB1 CALB2 KCNIP3 S100A6 S100B

Column: NAN-48-0-s001.xlsx-Cytoskeleton-Unnamed_6
Genes (5): ANK1 FLNA GFAP NES VIM

Column: NAN-48-0-s001.xlsx-Extracellular_Matrix-Unnamed_6
Genes (13): A2M CD44 HSPG2 ITIH1 LOX MMP1 MMP3 NRG1 PLAU SERPINA3 SERPINE1 TGM1 TGM2

Column: NAN-48-0-s001.xlsx-Inflammation-Unnamed_6
Genes (26): AEBP1 CASP1 CCL2 CCL4 CEBPD CHI3L1 CXCL10 CXCL12 GMFB HPGDS ICAM1 IL18 IL1B IL33 IL33R IL6 NFATC2 NFATC4 PLA2G4A PTGES PTGS2 RELA S1PR1 S1PR3 TNF TSPO

Column: NAN-48-0-s001.xlsx-Insulin_Signaling-Unnamed_6
Genes (5): AMY2A IGF1 IGF1R IGF2 IGFBP3

Column: NAN-48-0-s001.xlsx-Intracellular_Trafficking-Unnamed_6
Genes (5): CLTA CPE HOOK2 KIF21B SCG3

Column: NAN-48-0-s001.xlsx-Kinase-Phosphatase-Unnamed_6
Genes (10): CSNK2A1 FYN GSK3B MAPK1 MAPK14 MAPK8 PPP1CA PPP2CA PPP3CA PRKDC

Column: NAN-48-0-s001.xlsx-Lipid_Metabolism-Unnamed_6
Genes (9): APOA1 APOC1 APOD APOE CETP CLU CYP46A1 LDLR LRP1

Column: NAN-48-0-s001.xlsx-Miscellaneous-Unnamed_6
Genes (6): ALDH1L1 ESR1 ESR2 FKBP1A MAPT PADI2

Column: NAN-48-0-s001.xlsx-Neurotransmission-Unnamed_6
Genes (16): ADORA2A CHAT CHRM1 CHRNA7 DRD3 DRD5 GAD1 GLUL GRM5 HTR2A IDO1 MAOB SLC1A2 SLC1A3 SLC6A11 SRR

Column: NAN-48-0-s001.xlsx-Oxidative_Stress-Unnamed_6
Genes (17): AGER AKR7A2 EPHX1 H2AX HAMP HMOX1 MPO MT3 NFE2L2 NOS1 NOS2 NOS3 PRDX6 SLC40A1 SOD1 SOD2 TXN

Column: NAN-48-0-s001.xlsx-Proliferation-Apoptosis-Unnamed_6
Genes (22): APC BCL2 CASP3 CCNC CDK1 CDK7 CDK8 CDKN2A DCX E2F1 EEF1A2 ETS2 FAS FASLG FOXO3 GLB1 MYC MYCN PTEN RB1 RBL2 TP53

Column: NAN-48-0-s001.xlsx-Proteostasis-Unnamed_6
Genes (17): BECN1 CAPN10 CD68 CRYAB CTSB CTSD CTSH CTSL HEXA HSPB1 HSPB2 HSPB6 HSPB8 PARK7 PREP PRKN SYVN1

Column: NAN-48-0-s001.xlsx-Trophic_Factors-Unnamed_6
Genes (11): EGR1 FGF1 FGF2 FGFR1 GAP43 HGF HGFAC PEA15 TGFB2 TGFB3 TGFBR2

Column: NAN-48-0-s004.xlsx-TFEA_ChIP_Results-TF
Caption: signal transducer and activator of transcription 3 (STAT3) were mostly not significantly enriched (Table **S3**)  Table S3. Detailed transcription factor enrichment analysis results. Output of the TFEA.ChIP and Enrichr transcription factor enrichment analysis  Click here for additional data file
Genes (469): ADNP AFF4 AHR AR ARID1A ARID1B ARID2 ARID3A ARNT ARRB1 ASCL1 ASH2L ASXL1 ATF1 ATF2 ATF3 ATF4 ATF7 ATRX BACH1 BACH2 BAHD1 BATF BCL11A BCL3 BCL6 BCLAF1 BCOR BDP1 BHLHE22 BHLHE40 BMAL1 BMI1 BMPR1A BRCA1 BRD1 BRD2 BRD3 BRD4 BRF1 BRF2 CAVIN1 CBFA2T2 CBFB CBX1 CBX2 CBX3 CBX4 CCNT2 CDK2 CDK6 CDK7 CDK8 CDK9 CDX2 CEBPA CEBPB CEBPD CEBPG CEBPZ CHD1 CHD2 CHD4 CHD7 CHD8 CIITA CLOCK CREB1 CREB3 CREB3L1 CREBBP CREM CRY1 CSNK2A1 CTBP1 CTBP2 CTCF CTCFL CTNNB1 CUX1 CXXC4 DAXX DDX20 DDX5 DEAF1 DEK DIDO1 DNMT3B DPF2 DUX4 E2F1 E2F4 E2F5 E2F6 E2F7 EBF1 EED EGLN2 EGR1 EHF ELF1 ELF3 ELF5 ELK1 ELK4 ELL ELL2 EOMES EP300 EPAS1 ERG ESR1 ESR2 ESRRA ETS1 ETV1 ETV4 ETV6 EZH1 EZH2 FANCL FLI1 FOS FOSL1 FOSL2 FOXA1 FOXA2 FOXJ2 FOXK1 FOXK2 FOXM1 FOXO1 FOXP1 FOXP2 GABPA GATA1 GATA2 GATA3 GATA4 GATA6 GATAD1 GFI1B GLYR1 GRHL2 GSPT2 GTF2B GTF2F1 GTF3C2 HBP1 HCFC1 HDAC1 HDAC2 HDAC3 HDAC6 HDAC8 HDGF HES1 HEXIM1 HHEX HIF1A HINFP HMBOX1 HMGN3 HNF1B HNF4A HNF4G HOXA9 HOXB13 HOXB7 HSF1 ICE1 ICE2 ID3 IKZF1 ILK IRF1 IRF2 IRF3 IRF4 IRF9 JARID2 JMJD1C JMJD6 JUN JUNB JUND KAT2A KAT2B KDM1A KDM4A KDM4B KDM4C KDM5A KDM5B KDM6B KLF1 KLF13 KLF3 KLF4 KLF5 KLF6 KLF9 KMT2A KMT2B L3MBTL2 LDB1 LEF1 LHX2 LMO2 LYL1 MAF MAFB MAFF MAFG MAFK MAML3 MAX MAZ MBD2 MBD3 MBD4 MED1 MED26 MEF2A MEF2B MEF2C MEIS1 MEIS2 MIER1 MITF MLLT1 MLLT3 MNT MTA1 MTA2 MTA3 MXI1 MYB MYBL2 MYC MYCN MYNN MYOD1 NANOG NBN NCOA1 NCOA2 NCOA3 NCOR1 NCOR2 NELFA NEUROD1 NFATC1 NFE2 NFE2L1 NFE2L2 NFIC NFKB1 NFKB2 NFKBIA NFRKB NFYA NFYB NIPBL NKX2-1 NKX2-2 NKX3-1 NME2 NONO NOTCH1 NR1H2 NR1H3 NR2C2 NR2F1 NR2F2 NR2F6 NR3C1 NR4A1 NR5A2 NRF1 NRIP1 NSD2 OCA2 ONECUT1 OTX2 PALB2 PAX5 PAX6 PAX8 PBX2 PBX3 PCGF2 PDX1 PGR PHF8 PIAS1 PKNOX1 PML POU2F1 POU2F2 POU4F2 POU5F1 PPARG PPARGC1A PRDM1 PRDM14 PRKDC PROX1 PTTG1 PYGO2 RAC3 RAD21 RAD51 RARA RB1 RBBP5 RBP2 RBPJ RCOR1 RELA RELB REST RFX1 RFX2 RFX5 RNF2 RUNX1 RUNX1T1 RUNX2 RUNX3 RXRA RYBP SAP30 SATB1 SETDB1 SFMBT1 SGF29 SIN3A SIN3B SIRT3 SIRT6 SIX2 SIX5 SMAD1 SMAD2 SMAD3 SMAD4 SMAD5 SMARCA4 SMARCB1 SMARCC1 SMARCC2 SMC1A SMC3 SMC4 SNAI2 SNAPC1 SNAPC4 SND1 SOX10 SOX11 SOX13 SOX2 SOX6 SOX9 SP1 SP2 SP4 SPI1 SPIB SREBF1 SREBF2 SRF SSRP1 STAG1 STAT1 STAT2 STAT3 STAT5A STAT5B SUZ12 SVIL TAF1 TAF2 TAF3 TAF7 TAL1 TARDBP TBL1X TBL1XR1 TBP TBX21 TBXT TCF12 TCF25 TCF3 TCF4 TCF7 TCF7L2 TEAD1 TEAD2 TEAD4 TERF1 TERF2 TFAP2A TFAP2C TFAP4 TFDP1 TGIF2 THAP1 THAP11 TLE3 TOP1 TP53 TP63 TRIM22 TRIM24 TRIM28 TRRAP TSC22D4 TWIST1 UBN1 UBTF USF1 USF2 USP7 VDR WRNIP1 XBP1 YAP1 YY1 ZBED1 ZBTB11 ZBTB16 ZBTB33 ZBTB7A ZC3H11A ZC3H8 ZEB1 ZEB2 ZFP36 ZFX ZHX1 ZHX2 ZKSCAN1 ZMIZ1 ZMYND11 ZNF143 ZNF165 ZNF175 ZNF197 ZNF207 ZNF217 ZNF24 ZNF263 ZNF274 ZNF318 ZNF384 ZNF584 ZNF589 ZNF592 ZNF639 ZNF644 ZNF740 ZNF750 ZNF766 ZNF83 ZNF92 ZZZ3
